Source: Rummagene, which extracts columns of genes from supplementary tables. Genes are given as human symbols even where the study used another organism, and not in the table's order.

Genes (53): ABAT ABCA13 ABCB1 ACADVL ACE ACHE ACSL6 ACSM1 ADCY1 ADCY9 ADCYAP1 ADGRB3 ADIPOQ ADORA2A ADRA1A ADRA2A ADRA2C ADRB3 ADSS2 AHCYL2 AHI1 AKT1 AKT3 ALDH3B1 ALDH5A1 ANK3 ANKK1 APBA2 APOD APOE APOL1 APOL2 APOL4 AR ARHGAP18 ARHGAP44 ARRB2 ARVCF AS3MT ASCL1 ASTN2 ATF2 ATF5 ATP5F1A ATXN1 AUTS2 AXIN1 B3GNT2 BARD1 BCL2L13 BCL2L2 BCL9 BMAL1
Column: v1.xml-Table_1-Gene_symbols_N_608

Genes (54): BDNF BIK BRD1 BTN2A2 BTN3A1 BTN3A2 CACNA1B CACNA1C CACNA1H CACNB2 CACNG2 CAMK2B CARTPT CBS CCDC68 CCK CCKAR CCL2 CD28 CDC42 CDC42SE2 CDK6 CEACAM21 CERK CHAT CHD1 CHGB CHI3L1 CHL1 CHRM1 CHRM2 CHRM5 CHRNA3 CHRNA4 CHRNA5 CHRNA7 CHRNB2 CLDN5 CLINT1 CLOCK CMYA5 CNNM2 CNP CNR1 CNTF CNTNAP2 CNTNAP5 COMT COMTD1 CPLX2 CRKL CSF2RA MTRFR SNORC
Column: v1.xml-Table_1-Unnamed_1

Genes (52): CSF2RB CSMD1 CTLA4 CTNNA3 CYBB CYP17A1 CYP1A2 CYP2C19 CYP2D6 CYP3A4 CYP3A5 DAO DAOA DBH DBNDD2 DBP DCDC2 DDC DGCR2 DGCR8 DICER1 DKK2 DLG1 DLG2 DLG4 DNMT1 DOC2A DOCK4 DPP10 DPYD DPYSL2 DR1 DRD1 DRD2 DRD3 DRD4 DRD5 DRP2 DTNBP1 EGF EGR2 EGR3 ELK1 EML5 EN2 ERBB3 ERBB4 ESR1 FAAH FABP3 FABP5 FABP7
Column: v1.xml-Table_1-Unnamed_2

Genes (55): DIPK1A FAM135B FEZ1 FGF1 FGR FMNL2 FNBP1L FOXP2 FTCDNL1 FXYD2 FXYD6 FYN FZD3 GABBR1 GABRA1 GABRA2 GABRA4 GABRA6 GABRB2 GABRB3 GABRG1 GABRG2 GABRG3 GABRP GABRR1 GABRR2 GAD1 GAD2 GBP2 GBP4 GCLC GCLM GDNF GFRA2 GLIS2 GLS GLUD1 GLUL GNB1L GNB3 GPHN GPR50 GPR85 GPX1 GRAMD4 GRIA1 GRIA2 GRIA3 GRIA4 GRID1 GRIK3 GRIK4 GRIK5 GRIN1 LRATD1
Column: v1.xml-Table_1-Unnamed_3

Genes (56): GRIN2A GRIN2B GRIN2C GRIN2D GRIN3A GRIN3B GRIP1 GRK3 GRM2 GRM3 GRM4 GRM5 GRM7 GRM8 GSK3A GSK3B GSTM1 GSTP1 GSTT1 GSTT2 H2AC11 H2BC11 H2BC12 H2BC5 H2BC9 HCRTR1 HERC2 HINT1 HLA-A HLA-B HLA-DQA1 HLA-DQB1 HLA-DRB1 HLA-DRB3 HNMT HOMER1 HOMER2 HP HRH1 HRH2 HRH3 HSPA1A HSPA1B HSPA1L HSPA6 HTR1A HTR1B HTR1D HTR2A HTR2C HTR3A HTR3B HTR3C HTR3D HTR3E HTR4
Column: v1.xml-Table_1-Unnamed_4

Genes (50): HTR5A HTR6 HTR7 ICAM1 IFITM3 IL10 IL12B IL1B IL1RN IL3 IL3RA IL4 IL6 IMMP2L IMPA2 INSIG2 ITIH3 JAG2 JARID2 KCNH2 KCNH7 KCNN3 KIAA0513 LAMA5 LEP LEPR LPL LRRC4 LSM1 LTA M1AP MAD1L1 MAG MAGI1 MAGI2 MAGI3 MAOA MAOB MAP2K4 MAPK14 MAPK3 MAPT MAU2 MCHR1 MDGA1 MECP2 MED1 MED12 MED15 SHISAL1
Column: v1.xml-Table_1-Unnamed_5

Genes (50): MEGF10 MGRN1 MGST1 MICB MLC1 MMP16 MMP9 MOXD1 MPO MRTFA MTHFR MYH9 NALCN NCAM1 NDE1 NDEL1 NETO1 NEUROD2 NEUROG1 NLGN1 NLRP1 NOD2 NOS1 NOS1AP NOS3 NOTCH2 NOTCH3 NOTCH4 NPAS3 NPPC NPY NR4A1 NR4A2 NRG1 NRG2 NRG3 NRGN NRXN1 NRXN3 NSD3 NSF NT5C2 NTAN1 NTF3 NTNG1 NTRK1 NTRK2 NTRK3 NUMBL OLIG2
Column: v1.xml-Table_1-Unnamed_6

Genes (57): OXT OXTR PAFAH1B1 PAH PAWR PBRM1 PCM1 PCNT PDE4B PDLIM5 PDYN PEMT PER3 PGBD1 PGP PHF3 PHOX2B PI4KA PICK1 PIK3C3 PIP4K2A PLA2G1B PLA2G4A PLA2G4C PLA2G4D PLA2G6 PLA2G7 PLAA PLP1 PLXNA2 PNOC POM121L2 PON1 PPARG PPP1R1B PPP2R2B PPP3CC PRKAB2 PRKCA PRKCD PRNP PRODH PRODH2 PRRT4 PRSS16 PTBP3 PTGS2 PTPN21 PTPRZ1 QKI QPCT RAI1 RANBP2 RAPGEF6 RELN REST RGS2
Column: v1.xml-Table_1-Unnamed_7

Genes (56): NHERF2 RGS4 RGS9 RNF144A RNF5 RSRC1 RTN4 RTN4R RXRB S100A10 SBK1 SDCCAG8 SELENBP1 SEMA3D SEZ6L2 SGK1 SHANK3 SHMT1 SHOX SIGMAR1 SLC17A1 SLC17A3 SLC17A6 SLC17A7 SLC18A1 SLC18A2 SLC1A1 SLC1A2 SLC1A3 SLC1A4 SLC1A6 SLC24A5 SLC39A8 SLC5A7 SLC6A2 SLC6A3 SLC6A4 SLC6A9 SLCO6A1 SLX4 SMARCA2 SNAP25 SNAP29 SNX19 SOD2 SOX10 SP4 SP8 SRC SRD5A1 SREBF1 SREBF2 SRR ST3GAL1 ST6GAL2 ST8SIA2
Column: v1.xml-Table_1-Unnamed_8

Genes (53): STAC2 STT3A STX1B STX6 SULT4A1 SYN2 SYN3 SYNGR1 SYT11 TAAR6 TACR1 TAF15 TAP2 TBX1 TCF4 TF TH TIMELESS TMED5 TMEM245 TNF TNFRSF1B TNR TP53 TPH1 TPH2 TRIM26 TSNARE1 TSNAX TSPAN33 TXNDC5 UBE3C UFD1 UGT1A4 UHMK1 VAMP4 VDR VIPR2 VKORC1 VRK2 WWC1 XBP1 XKR4 YES1 YWHAE YWHAH ZBTB42 ZDHHC8 ZEB2 ZNF184 ZNF385D ZNF804A ZSWIM6
Column: v1.xml-Table_1-Unnamed_9

Paper: PMC6706854
